Paper: PMC6318940
Source: Rummagene, which extracts columns of genes from supplementary tables. Genes are given as human symbols even where the study used another organism, and not in the table's order.

Column: 13048_2018_Article_475.nxml--CT_genes
Caption: categories: CT-X antigens located on the X chromosome and non-X CTAs located on autosomes [**1**]  Characteristics of cancer-testis antigens (CTAs) in ovarian cancer (OC)AKAP3AKAP4BAGEBORISCT45GAGE-1/2HOM-TES-85HORMAD1HSP70-2LAGE-1MAGE-A1Cell linesbMAGE-A2MAGE-A3MAGE-A4MAGE-A9MAGE-A10MAGE-C1NY-ESO-1OY-TES-1PRAMEPASD1PIWIL1PIWIL2PIWIL3PIWIL4PLU-1PLAC1SPAG9SCP-1SP17SSX2SSX1SSX4TAG-1TAG-2aTAG-2bTAG-2cTRAG-3
Genes (24): ACRBP, AKAP3, AKAP4, BAGE, CNTN2, CSAG2, CT45A1, CTAG2, CTCFL, HORMAD1, KDM5B, LUZP4, PASD1, PIWIL1, PIWIL2, PIWIL3, PIWIL4, PLAC1, PRAME, SPAG9, SSX1, SSX2, SSX4, SYCP1
